Source: Rummagene, which extracts columns of genes from supplementary tables. Genes are given as human symbols even where the study used another organism, and not in the table's order.

Genes (213): AKAP13, ALDH1A2, ANKRD33B, AOX1, ARHGAP8, ARPP21, ASB18, B4GALNT2, BARHL2, BCAN, BCAT1, BHLHE23, BOLL, C2orf80, CAD, CELSR1, CFAP20DC, CLDN10, CLDN23, CLEC14A, CPAMD8, CPEB3, CRH, CTHRC1, CTIF, CXCR4, CYP1B1, DEMA1, DENND2A, DEUP1, DIPK1C, DLX1, DLX5, DMRT2, DMRTA2, DNAAF3, DNAH14, DNAJA4, ECHDC2, ECHDC3, EGFR, EGLN3, ELAVL4, EMILIN2, EN1, ENTREP3, EPCAM, EPHA4, EVX1, FAM162B, FAR2, FBXO39, FERD3L, FOXB2, FOXF1, FOXI2, FOXI3, FOXL2, FZD6, GAD1, GALNT3, GATA3, GDF6, GGPS1, GPR27, GSC, H3C8, HAND2, HAPLN1, HMX2, HOXA10, HOXA13, HOXA3, HOXA4, HOXA5, HOXA6, HOXA7, HOXA9, HOXC10, HOXC12, HOXC4, HOXD10, HOXD11, HOXD12, HOXD13, HOXD3, HOXD4, HOXD9, IGF2BP1, IGF2BP3, IRF6, IRX5, IRX6, ISL2, JPH4, KCNJ6, KIAA0040, KLF4, KRT7, L1TD1, LACC1, LAMP3, LAPTM4B, LBX1, LGALS3, LHX1, LHX8, LHX9, LINGO3, LNX2, LPAR2, LRIG1, MAP1LC3A, MATK, MECOM, METTL24, MKNK1, MMP9, MNX1, MOCOS, MSX1, MTARC2, MTSS2, MYL12A, NFKBIZ, NID2, NKX2-5, NKX3-2, NPTX2, NR5A2, NRN1, NUDT13, NUMA1, NXPH1, OCIAD2, ONECUT1, ONECUT2, OSBPL9, OSR1, OSR2, OTP, OTX2, PAX1, PAX3, PAX9, PCDHB15, PCDHGA2, PCDHGA4, PDLIM4, PHOX2B, PITX1, PITX2, PKDREJ, PLEK2, POR, POU2F1, POU4F1, PPM1H, PPP1R14A, PRDM13, PRDM14, PRKCZ, PTPRU, RAB11FIP1, RBP7, RILP, RPL39L, RUBCNL, SACK1F, SH2D3A, SH3BP2, SHOX2, SIM1, SIM2, SIX6, SKOR2, SP9, SPDYA, SPHKAP, SPMIP8, STXBP2, SWAP70, SYCE2, SYK, SYT6, TBR1, TBX15, TBX20, TBX5, TBXT, TDRD5, TFAP2B, THNSL2, TINCR, TLX1, TLX2, TOM1L1, TP73, TRIL, TRIM59, TRIP4, TSPYL5, TWIST1, TXNRD1, UCP2, UGCG, UNKL, VAX1, WNT6, WWTR1, YDJC, ZFHX4, ZIC4
Column: 401_2024_2811_MOESM4_ESM.xlsx-dmp_results-UCSC_RefGene_Name

Genes (471): ABCA13, ADAMTS14, ADAMTS15, ADAMTS20, ADAMTS3, ADAMTS7, ADGRE1, ADM2, AGAP2, AGMO, AKNAD1, ANGPTL1, ANO2, ANO9, ARHGAP11A, ARHGAP11B, ARHGEF25, ARHGEF39, ARL4C, ARMC3, ASB2, ASB5, ASF1B, ASIC4, ASPM, ATP23, ATP2C2, AUNIP, AURKA, AURKB, AVIL, B4GALNT1, BCL11A, BIRC5, BRCA2, BRIP1, BUB1, BUB1B, C14orf39, C6orf118, CA12, CA14, CABP7, CACNG5, CALB1, CBX2, CCDC150, CCDC160, CCNB1, CCNB2, CCNF, CD101, CDC20, CDC25A, CDC25C, CDC45, CDCA2, CDCA3, CDCA5, CDCA7L, CDCA8, CDK1, CDK15, CDK4, CDK6, CDKN2C, CDKN3, CDT1, CEACAM5, CELSR1, CENPA, CENPE, CENPF, CENPK, CENPM, CENPU, CEP55, CFTR, CHEK1, CHI3L1, CHRNA7, CHRNA9, CKAP2L, CKS2, CLCF1, CLDN4, CLSPN, CNTNAP3B, COL1A1, COL1A2, COL3A1, COL4A1, COL4A2, COL6A2, COL8A1, COL9A1, COL9A3, CPAMD8, CR1, CRABP1, CRLF1, CSRP2, CTDSP2, CTHRC1, CTRC, CYP24A1, CYP27B1, DAO, DDIAS, DEFB119, DEPDC1, DEPDC1B, DGKK, DHRS2, DIAPH3, DKKL1, DLGAP5, DMBT1, DMRT2, DNAH14, DNAH9, DPEP1, DRAXIN, DSG2, DTHD1, DTL, DTX3, DUSP4, DYNLRB2, E2F1, E2F2, E2F7, E2F8, EBF3, ECEL1, ECT2, EEF1AKMT3, ELF3, EMILIN1, EMILIN2, EN1, EN2, EPCAM, EPHB2, ERCC6L, ERFE, ESCO2, ESPL1, ETNPPL, ETV4, EXO1, EXOC3L1, EYA4, F13A1, F5, FAM167A, FAM20A, FANCA, FANCD2, FANCI, FBLIM1, FBN3, FCGBP, FKBP10, FOLR1, FOXD1, FOXM1, FREM2, FSIP2, FSTL5, FYB2, GALNT5, GALR1, GAS1, GAS2L3, GATA6, GCNT1, GCOM1, GDF10, GDF15, GDF6, GINS2, GJC1, GLI1, GLP1R, GLRA3, GPR139, GPR156, GPRC5A, GRB14, GREM1, GREP1, GSX1, GTSE1, H2AC11, H2AC13, H2BC11, H2BC17, H2BC9, H3C10, H3C2, HAMP, HAND2, HAP1, HAPLN1, HAPLN3, HASPIN, HJURP, HMCN2, HOXA10, HOXA11, HOXA2, HOXA3, HOXA5, HOXA6, HOXA7, HOXA9, HOXC4, HOXC6, HOXC8, HOXC9, HOXD10, HOXD11, HOXD3, HOXD4, HOXD8, HOXD9, HPR, HPSE2, HROB, HUNK, IGF2, IGF2BP2, IGF2BP3, IGFBP2, IL13RA2, IL21R, IQGAP2, IQGAP3, IRS4, IRX5, ISL2, JAK3, KCNA1, KIF11, KIF14, KIF15, KIF18A, KIF18B, KIF20A, KIF23, KIF2C, KIF4A, KIFC1, KIT, KLHL14, KNL1, KRT18, KRT8, KSR2, LAMC2, LANCL3, LCTL, LGALS4, LIF, LIX1, LMNTD1, LNX1, LOX, LPAR4, LPL, LRAT, LRRK2, LRRN4CL, LTK, MACC1, MAP3K15, MARCHF9, MARVELD3, MCM10, MELK, MET, METTL1, MFAP2, MFGE8, MGAT4C, MISP, MKI67, MKX, MMP11, MNX1, MPIG6B, MRGPRF, MUC13, MUC19, MYB, MYBL2, MYO5B, MYOD1, MYOZ2, NCAPG, NCAPH, NDC80, NDST4, NEIL3, NEK2, NHLH1, NIBAN1, NKX1-2, NKX2-1, NKX6-1, NLRP11, NMU, NODAL, NPR3, NR0B1, NR2E3, NR5A2, NRG1, NUF2, NUSAP1, OCIAD2, OIP5, OLFM4, ONECUT1, OPRD1, ORC1, OS9, OSR1, OSR2, OTOG, OTOGL, OTP, PABPC4L, PATE2, PAX1, PAX3, PAX5, PAX9, PBK, PCLAF, PDPN, PIF1, PIGR, PIK3C2G, PIMREG, PIP5KL1, PITX1, PKMYT1, PLAT, PLCZ1, PLEKHG4B, PLK4, PMFBP1, POC1A, POLQ, PON1, POSTN, PRLHR, PTTG1, RAD51, RAD51AP1, RAD54B, RAD54L, RERGL, RGR, RGS16, RGS22, RIPOR3, RLBP1, RMI2, ROR2, RRM2, RTKN2, S100A3, SACK1D, SACK1F, SACK1G, SAMD5, SDC1, SELL, SEMA3D, SERINC2, SERPINA5, SFRP2, SGO1, SHC3, SHISA3, SHISA6, SHOX2, SIM2, SIX6, SKA1, SKA3, SLC14A1, SLC15A2, SLC18A3, SLC24A4, SLC25A48, SLC26A7, SLC34A2, SLCO1B1, SMC4, SOCS3, SOX10, SP9, SPC24, SPHK1, SPHKAP, SPOCD1, SPRY4, SPSB4, SPX, ST8SIA6, STOX1, STRA6, SUSD5, SYCP2, TACC3, TBX21, TBX5, TEAD2, TEAD4, TFPI, TGFB2, TGFBI, TK1, TLL1, TLX2, TMEM184A, TMPRSS2, TMPRSS9, TMSB15A, TNFRSF11B, TNFSF18, TONSL, TOP2A, TP73, TPBG, TPX2, TRH, TRIM71, TRIP13, TROAP, TRPM8, TSFM, TSPAN1, TSPAN31, TSPAN8, TTC29, TTK, TUBB6, TWIST1, TYMS, UBE2C, UBE2T, USH1C, USP6, VASH2, VAX1, VIL1, WDR62, WEE1, WFDC1, WNT16, WNT6, ZC3HAV1L, ZNF492, ZNF560, ZNF695, ZWINT
Column: 401_2024_2811_MOESM4_ESM.xlsx-dge_results-Gene

Genes (63): AKAP13, AOX1, BCAN, CCDC122, CELSR1, CLDN10, CPAMD8, CTHRC1, EGFR, EGLN3, ELAVL4, FAM162B, GAD1, GALNT3, GSC, HAND2, HAPLN1, HOXA10, HOXA11, HOXA6, HOXA7, HOXA9, HOXC4, HOXC6, HOXD10, HOXD3, HOXD4, HOXD9, IRF6, IRX5, ISL2, JPH4, KLF4, LGALS3, MKNK1, MNX1, NID2, NKX3-2, NR5A2, NRN1, OCIAD2, OSR1, OSR2, OTP, PAX3, PAX9, RBP7, RILP, SHOX2, SIM2, SIX6, TBX15, TBX5, TFAP2B, THNSL2, TLX1, TRIP4, TSPYL5, TWIST1, UGCG, UNKL, VAX1, YDJC
Column: 401_2024_2811_MOESM4_ESM.xlsx-rna_met_integration-gene

Paper: PMC11464554
